Paper: PMC10290702 (part 3 of 4)
Source: Rummagene, which extracts columns of genes from supplementary tables. Genes are given as human symbols even where the study used another organism, and not in the table's order.

Column: 41467_2023_39420_MOESM8_ESM.xlsx-DEG_oRG-preferredName
Caption: cell groups – RNA splicing and UPS (Fig. 3e, Supplementary Fig. S12, Supplementary Data **6**)  Supplementary Data 6
Genes (1811): TP53RK CKAP5 LUC7L CDC42EP1 SANBR NFIA MAP4K4 FSIP2 AP2B1 ATP2A2 ZDHHC2 UBXN4 VEZT USP22 UBAP2L MGST1 TOX SORD SMARCA5 DSTN BMERB1 ITFG1 OST4 DCTN4 GATAD2B SNRPB2 STAT1 UBE2D3 RIMKLB DROSHA GLRX3 CTR9 SMARCA2 SOX9 SSU72 NME7 JAK1 FBXO32 C1D UBA52 SRSF10 WNT7B ARX DYNC1LI2 FUT8 SSBP1 PNO1 ZMAT1 PMP22 GCA GFPT1 PSMA5 MAP1LC3A SLC35E3 FAM217B CANX TRIM24 RAB5A MTURN ZNF451 TMED7 GRB2 FNBP4 VCAN CXXC5 H4C3 CHMP4B ATRAID CDC37 HGSNAT TRIP12 CDKL2 JOSD1 IGF2BP2 CPSF6 BCAP29 SLC2A4RG INTS10 BMPR2 ZFYVE16 KAT2B PITPNB PGRMC1 ATRX PITHD1 TXNDC17 LMO1 ARHGAP5 ARB2A RAB9A GSTK1 HIF1A HINT1 CDO1 NAE1 VPS37B STAG2 GNL3L ZBTB37 NSD1 POLI SOX4 ANKRD29 CHCHD1 CHD8 EIF4G3 HERC4 C12orf57 RSRP1 EVC GULP1 ERH CCN1 DDX6 HIPK1 ZFHX4 GPBP1 NIN ANK2 CCNI BTBD17 NUP58 SEC11A SUDS3 JUN PRPF38A PPIA CHRDL1 TRIM9 CSNK1D CLMB ARHGEF9 WDR11 CCNG2 CALD1 TMOD3 EPB41L3 KAT6B APP BRD3 MAPKAP1 XPO1 CUL1 NME1 LDOC1 IRX1 POU3F3 EXOC1 EIF2AK1 CHMP2A NEDD4L RAB6B PHYKPL DDHD2 MANF CAND1 CCNT2 ROMO1 ETV1 ANKRA2 PPP1R21 EXOC4 ANKRD36C MAGI1 BNIP3L DCAF16 SEMA5B LAMA3 ANXA5 NAPEPLD ZNF737 LSM1 NUFIP2 POLR2K TUT7 NRCAM TMEM41A SPAST EGR1 AK4 C2orf72 DDX18 LSAMP RPAIN CCSER2 TOGARAM1 ZFC3H1 ATAD1 AMOTL1 COMMD6 SREK1 WDFY3 HP1BP3 MYL12B OSBPL1A STAU2 RUFY3 REEP5 KDM5A EIF4H UBE3A CMBL RAB10 GATAD1 ANKRD44 UBE2G1 UBXN2A GLO1 SMAD2 COPE ATXN3 BCAN REST WSB1 PHC3 POMP DCBLD2 YEATS2 BRWD1 CADM2 SENP2 DAD1 TCERG1 LRRC1 SFRP1 ICE2 TMEM35A USP33 NOS1AP JAM3 LAMTOR1 MORN2 BRD8 FXYD6 ATP1B2 TMEM131L LRIG3 SH3RF1 FAM171B PLPPR1 CDKN1B NOTCH2 GCSH CNIH1 TXNRD1 TRAM1 ABI2 SRP19 KAZN UBC MACIR FNBP1 GOLIM4 CHD7 ERCC6 MINDY2 PRR14L USP28 STK39 PARK7 MSI2 MARF1 PCDHGC3 LIFR CCNB1IP1 MRTO4 TAX1BP1 CDK5R1 TMEM65 ERBB4 ARMCX4 PPIP5K2 TMEM47 SH3GLB1 TFPI AKAP12 FRYL KIF2A HOOK3 GNPDA1 SGIP1 ZNF667 CCNY BKGD MYO5A MFSD8 PTPRG PTPRS RBX1 ELOB LANCL1 QKI LSM5 ERV3-1 PUM1 APAF1 LEMD1 NDN SRRM2 INTS3 MTA3 IRX2 TMEM128 SUGT1 NF1 PSMD7 SOD1 PIP4P2 FAM162A HSPB1 ARAP2 CELF2 YWHAE RCOR3 MAP4 METTL5 CXADR ABCD3 GPATCH8 HIPK3 GPSM2 STT3B ANO10 NCAN HNRNPR CCSAP CTNND2 DDR1 DICER1 EEPD1 ZNF292 POLK ATP6V1F ACAA2 LRP6 ITGA6 FOXN3 PCNX4 ANP32A ZMYM4 PSMB6 LASP1 PACS1 NRG1 DLD HBS1L UBE2I TNRC6B CNTNAP2 CDK13 WASF3 SELENOW TBL1XR1 SHTN1 ARFGAP3 SDSL KDM5B H2AZ1 NAA38 FAM229B FOSB NSD2 MATCAP1 USP47 ZNF680 FAM181A ERP29 SMIM26 STRN3 ERBIN ACBD5 CUL5 STAT3 SMARCA1 SCARB2 GSPT1 CCND2 RASGRP1 ARPC5L SUZ12 H1-5 EIF4B NIPSNAP1 SPARCL1 PPP1R15A SMARCC1 UTRN MDFIC ANXA6 PGM1 PTGFRN GPR137B EZH1 FAM219A BOD1 GMFB CROT TSLIG3B BIRC6 DUSP15 DLGAP1 WEE1 USP25 NARF RB1CC1 SPRED1 REPS1 UBE2S LIG3 TRAPPC6B SCN3A PTPN11 MDK APC PTAR1 PPP3CB SMG1 UBE4A CCDC66 MDM2 SLC25A5 TRIAP1 TMBIM6 SPG7 RGL1 PNPLA8 KNOP1 IGFBP4 SKP1 PAXBP1 CASK RAB1A PTN HSPA4L GNB4 ATP2C1 BLOC1S2 H1-4 TRPM7 SCUBE1 SYT11 ZNF445 SNU13 EEF1B2 IL33 PLAT HSDL2 ZKSCAN1 GOLM2 CAPZB ADGRB3 SETD2 CFAP97 CD63 NECAB3 CDC50A PCDH11X SCAPER MYO9A EMC7 STX7 EIF1B ARHGAP21 BRD4 DDX17 NADK2 USP8 ZMYND11 PLEKHA8 RBM25 CALCOCO1 TMEM158 KCNH7 ANXA11 SFPQ COL4A5 ZC3H14 HTATSF1 OBSL1 DNAJC10 ENC1 PPFIA1 UGP2 PIK3CB CTSB S100A13 ITGAV FTL PAFAH1B1 EFCAB14 SAFB DHRS7 GPCPD1 NCOA1 SEL1L LOX RASA1 SENP7 H3-3A ETV5 PCBD1 NAA20 ECPAS HMGCR RSPO2 PSMA4 DST PDCD4 PRKAR1A PRRC1 CKAP2 SIPA1L1 TBC1D9B TIAL1 LONRF1 NELL2 CYFIP2 ZNF254 CERS6 PPP2R5E NRBP2 RBM8A CD99 PGAM1 HNRNPA2B1 MON2 NSG1 PLCL2 LAMA1 SMARCC2 DCTN1 CACNA2D1 SLC1A3 CCS ANKIB1 LMO3 SEC31A BTF3 ITGB1 SIVA1 HRAS CEP15 TTC14 MFAP2 FHOD3 CASP3 ASXL1 SVIL ARID2 ACTR3B FCHSD2 PFDN5 ADAM10 ZBTB41 DYRK1A CDC42BPB PDCD6 STAM2 ZFP90 PRR7 CDC34 GGCT ITM2B MGAT4C GOLGA5 TASOR LAMTOR4 LRRTM3 PLIN3 SFXN1 TKT ANKRD13C UVSSA STRAP ZNF844 TPM4 PODXL2 GOLM1 ZNF652 GSTO1 GABBR2 AFF2 DDX3X IMPDH2 NEK1 PSIP1 FLOT1 LRRC75B COL4A6 GPAM ZNF138 PAM ISCA2 EZR TUT4 BASP1 PHYHIPL KDM4C TBC1D5 GABARAPL2 PPP1R11 ITGB8 MT3 BMP2K TUBGCP2 CEP350 NT5DC2 LIX1 WLS RTL8C TUBB PPP1R10 SESN3 CNBP NRBP1 CLSTN1 TMED4 RSF1 CTXN1 PREX1 SUMO1 ZFR PEA15 ADNP PPP6R3 INTS6 TBC1D14 MEIS2 MRC2 ASH1L SUMO2 PRP4K FLNB CCNL2 TTC17 CDC73 SUPT6H SNX6 APPBP2 DNAJB14 CEP170 EMP3 ESCO1 WDR41 MARK2 MAPK10 SALL1 SLC8A1 UBQLN1 ATP6V1G1 EIF2AK2 KRT10 ZDHHC13 TMEM131 EMD UBE2L6 SRM ZNF253 SSB SERBP1 NCKAP1 JAGN1 IFI44L YME1L1 OGA WDFY1 NME3 GPR107 ZNF506 NICOL1 TXNIP FEM1C ARFIP1 CWC27 CUX1 CNGA3 HMBOX1 MYRIP DPYSL2 HPS3 APBB2 CLEC11A FAM89A HTT ARL2 SMIM19 LONP2 TMEM14A PEG10 DCX CDK5RAP2 TMEM59 TSC22D1 DCP2 PARD3B HUWE1 PREX2 PTEN GPM6B YWHAB RAP1GDS1 TTC3 L3HYPDH RAB3GAP2 MAGI2 SORCS2 CGGBP1 MAGEH1 TLK1 APPL1 RASA2 ZNF260 FEZ2 PIKFYVE PLXNC1 RANBP1 LHX2 STK17A SRGAP2 NDRG4 SDCCAG8 TMEM132B PCMTD2 HDAC9 SHOC2 MTREX ZC2HC1A RBM3 ZNF507 PMP2 NUP214 MIDN NBAS DCLK1 LBR FAM3C RLF ID3 TTBK2 EID1 EIF3M ZNF493 EPB41L5 ACIN1 DMD LHFPL6 BEND4 GOLGA8B CARHSP1 PIK3IP1 OSTC SUN1 MAP3K4 EXOSC7 COL11A1 SAMD8 SPG21 RCN1 SNRPD1 MEX3C MYL12A SNRPB RAD23B EEF1E1 PIAS2 PLEKHG1 RAPGEF2 SETD3 SLC2A3 ANKRD11 ITGB3BP SV2A TWF1 SLC35B1 COTL1 ID4 SLC4A4 RTN1 TLN2 DYNC2H1 DDAH1 R3HDM2 ZNF791 EXOC6B TMEM258 CNPY2 UBE2G2 FARSB RBBP4 ARL4D VPS13B SCRG1 RABGAP1 SYNRG NPM1 TANC2 LAMTOR5 TMEM14B MIPOL1 NACA TOP2B THRA RFC1 EEF1D VPS53 KCTD20 TSPAN11 PPP2R2B ARHGAP12 UBR5 OGFRL1 SOS1 SEC23A VEGFB FOS BMPR1A KCNG1 DIP2B CRB2 FUNDC2 PPP1CB UBA6 NPDC1 TPBG ADGRL3 CTNND1 TMEM254 SNRPE CIB1 RTN3 TOMM22 CSDE1 KIAA0753 SORBS1 HADHA KIF3B TCEA1 PCM1 ZBTB18 TMEM208 SPICE1 NRIP1 NPTX2 GNPTAB SRSF4 CPLANE1 CCDC171 EXOC7 PMM2 PAX6 PJA2 ANKRD36B ODC1 PRDX4 CSGALNACT2 CECR2 FAF1 N4BP2 ARGLU1 RLIM LIN7C CRTAP DMXL1 AMER2 IWS1 SRP14 CEND1 ASPH POLR2L IL6ST TRO MXD4 ZNF141 GTF2I PRPF8 PEBP1 N4BP2L1 TPT1 RAD21 GRB14 GNG5 GPRASP3 CHN1 PIGG TP53BP1 IFNAR1 SLC4A10 OSBPL2 NEDD8 TIA1 PTPRM MAGOH GLRX5 PHIP IRF2BP2 MZT2A PDCD6IP NUTF2 TRIR LMO4 CNTNAP3B FDX1 UBL5 NR2F1 UBL3 CAPN7 PREPL PI15 YIPF4 FRA10AC1 SRSF11 HDAC6 ATP2B4 NRXN1 GBE1 PKN2 KIAA0319L POLR2J SPRY2 TAF1B TAF15 VIRMA RALGAPA2 CAP1 KDM3A DNM1L H3-3B NKTR CABIN1 HSP90AA1 RB1 OAF NAV3 BTG2 ARL4A DYNC1I2 MSMO1 NEK6 RORB CREB1 NRDC ZNF644 PCSK1N TENM4 DOK6 BCAS4 ZMYND8 DYNLT1 JTB ARL6IP1 MAP1LC3B COG5 KIF21A ECHS1 MEGF10 AZIN1 AKAP7 HSBP1 CALCOCO2 ARHGEF12 C1orf52 ROCK1 SNRPG CNKSR2 U2SURP NEDD4 F2R DDOST BUD31 TAGLN2 SUPT5H HLTF BORCS7 RYK PTS RNASET2 PTCD3 GLI3 SPARC ADD3 WDFY2 RILPL1 RAB8B PEX19 ARPC5 TMX3 MAP4K5 FLRT3 ARRDC4 PARP1 TRAPPC2L CEP250 ACYP2 PITPNC1 CDC5L TNKS2 EIF3E ZNF770 MPDZ EP300 HECTD4 TFAP2C CSNK1A1 CREB5 TULP4 FZD2 EMX1 IBTK JUNB IMMT GRK5 BTAF1 NDRG2 RNF7 CIAO2B NNAT NRN1 ROBO1 HNRNPA3 HNRNPM CBX5 SNX1 TRAPPC1 TMA7 TMSB4X SELENBP1 APPL2 PRMT2 POP7 STMN2 PUS7 SNRPF AIDA CWC15 KLHL5 SLC16A1 ABHD6 FRMD4B ZNF346 ITGAE SVIP FBXO34 GTF2A2 RBM5 UBE2Q2 BEX2 TRIM13 GUF1 ARL16 LRIG2 KIF5C TAOK1 PAK3 EPC2 NUDT5 PBX1 PUF60 N4BP2L2 ATF7IP LSM3 ILF2 PCMTD1 FNDC3A NIPSNAP2 KIDINS220 ROCK2 CDCA7L MCL1 PDXDC1 NRP2 LIPG ATF2 CDC42SE2 GPC4 VCAM1 CD151 ZIC1 KDM1B LIMA1 SDHC CYRIA FAT1 NES ROBO2 TP53BP2 OS9 PRDX2 ADIPOR2 SH3BGRL DCXR EIF3K GALNT11 SHPRH NFAT5 TMF1 CAPZA2 PLAC9 RAB3GAP1 GPM6A SNX14 LSM10 THSD7A STXBP3 ZNF704 EGLN3 PRPF3 SGCB PACSIN2 MED12L CD164 ADAM9 LONRF2 RALB FAM181B RFFL TTR BCLAF1 ALG5 ACOX1 NUP93 DPF2 ZNF714 P4HA1 PPIL4 SNX13 SLC35F5 ECH1 BEX3 ATM FABP5 CLIC4 NUDT4 DUSP1 ZNF460 SACS SDHAF3 EIF3F KDM3B ADD1 DENND5A VPS13C ZFAND6 FGFR2 TBC1D2B RGS12 CSPG5 TBCB WAPL RNF187 QPRT MOXD1 SPECC1 PHKB RTN4 SSR1 CHCHD5 THRAP3 ERCC6L2 DACH1 SLC25A4 IRX5 FSTL1 FLNA PIBF1 DCTN3 DGUOK ZFAND5 SCAND1 PXK ZNF148 MED28 FZD8 KLF6 ZNF217 POLR2F SEC11C PHTF2 NFE2L2 PLEKHA5 NDFIP1 EHMT1 ADGRV1 CD58 PFDN2 SF3B2 NUCLEOLIN MYL6B MARK1 TNC SF3B6 KHDRBS3 CNOT1 SYNE1 SLC44A2 DPP6 PAICS DRAP1 LCOR BTBD1 GRAMD1C CIRBP NHERF1 LNPK LSM7 LSM2 NAPRT BBLN SSNA1 PEX1 SEC61B SEZ6L2 FEZ1 PRRC2B PTGES3 CALB1 UBR2 EIF3H TMEM14C CTNNA1 ATOX1 EGLN1 MYDGF INTU ZHX1 PSMA3 RBPJ SEC61G C19orf53 IGF2R GCC2 SPPL2A BEX1 MLLT11 FERMT2 ZNF638 AFF4 RBM6 ZNF512 UBN2 ENY2 EFNB1 TSPAN5 DEMA1 CLCN3 PIK3R3 MIF IQGAP2 MAPRE1 NTRK2 FAM107A LRRN3 NTM SLC25A37 RBIS RHOB IRX3 SELENOP NOL7 FER VEZF1 ZEB1 SOX1 RHOT1 APCDD1 EPHA3 CCDC149 CMTM3 EIF1AX CTBP2 ME2 RAB6A ZNF518B EIF4G2 C5orf15 SRSF3 CUTA ZNF117 SDCBP SWAP70 HSPE1 GNB5 SENP6 AKT3 TMEM126A PANK3 SREBF2 PLPP3 CLU DENND4C ADGRL2 BAZ1B ARHGEF7 RUFY1 GRIPAP1 EFNB2 SAT1 PAQR3 ERC1 RO60 NBR1 ATP1A2 SMC5 ZNF83 AP1G1 CD82 MAGED2 WNT3 SYNE2 PPP4R3A ZBTB35 PBXIP1 SYT4 DIP2A SYT1 VAPB OXR1 FRMD4A AURKAIP1 FABP7 SMCHD1 SPIRE1 PLCE1 DHDDS AKAP6 DHX9 MAPK1IP1L GLS RRM2B SETD5 PLAGL1 FAN1 GOLGA3 LITAF ZNF608 NOP10 DTD1 COPZ1 SOX6 BICD1 UXT ABHD3 KPNB1 TET1 STMN4 LRRC3B SETBP1 SECISBP2L COL6A1 DEGS1 NKAIN4 ZNF207 CAPRIN1 ALKBH7 SNAPC3 HIBCH GPC6 CSK DNAAF4 NCOR1 DNAJB2 CNRIP1 MAPK1 TCAIM FRS2 ACO1 IARS2 PRELID1 BBS2 AP3S1 AGO3 LRRC58 ADAR TRMT10C BRAP NFIC RAI14 GSK3B ZHX3 HDLBP CDC42 SNRPA1 FAM168A CREBRF ANKRD12 LPL NAMPT ACP1 STYX ARPC3 HINT3 LTA4H ZNF568 CPE DARS1 TCIM PHF20L1 CCNL1 STUB1 SEMA3A PAFAH1B3 CTNNB1 CNKSR3 TRIP11 PEX39 LMAN1 IGF2BP3 LGALSL UFD1 ZBTB20 CHD3 GPATCH2L PSMB3 ATAD2 RAP2A POMGNT1 PIERCE1 JPT1 PYURF SSR4 PNRC2 FOXN2 IMP3 CCDC88A HPS4 ZNF706 CLIP1 SRGAP1 WASF2 SCAF11 COPA CNN3 DLG1 BUD23 SEC63 SON KDM1A ISCU ILK IMPA1 TLK2 DKK3 GADD45GIP1 WDR83OS BDH2 ANP32E JPH1 ATP5MJ SRA1 ACVR1 SNX5 CYB5R3 TBCA BNIP3 DENND5B ZMYM2 KIF1B UBXN1 FAU LTN1 PDE4DIP ANAPC11 NUMB TFRC TRIM23 PBRM1 EPRS1 HMGCS1 RNF213 FRY KHDRBS1 EPHA7 CDK4 PPP1R15B PSMB1 CLIP3 ABCC4 PLCG2 GUK1 GTF3C6 PELI2 FAM53C DMTF1 MYCBP2 LRRFIP1 TRIM22 SFXN5 ZFP1 S1PR1 ARPP19 UQCC5 SNRNP200 CBX3 BRI3 RANBP2 NR2E1 BPTF USP46 CLTC ASF1A ACSL3 SRP9 PLCG1 CUL3 TOR1AIP2 SH3PXD2B PSMB5 MOB3B UBE2H MTLN PIK3C2A S100A10 SCRN2 HECTD1 CD81 PRDX6 CCT8 SRI PNRC1 CORO2B EEF2 ANKRD36 ERLEC1 NDRG3 H1-0 FUT9 CAMSAP1 ATP6AP2 KCNN3 AHI1 ZBTB10 SPCS1 NCBP3 HNRNPU GAB1 DAAM1 SMG6 TNKS CHLSN PTK2 EDF1 YWHAQ CCPG1 TPRKB PPM1A CAPNS1 DYNLL1 MPPED2 PDGFD CSTPP1 PAPOLA EIF5A DYRK2 RIF1 SMC1A GOLGA8A BLTP1 ZNF91 TOMM5 TMEM263 MTPN LAP3 PALLD ATXN2 MYEF2 FOXG1 TAOK3 PSMA7 LRPPRC WDR27 SHROOM3 SNF8 BST2 SLC20A1 FNBP1L DAZAP2 FAR1 PCBP1 JADE1 IER2 SPIDR MYO1E SCRN1 BMP7 DNAJB1 PPM1K POLR2I FIS1 SPAG9 SELENOH KMT2E KMT2C PAK2 PSAP LRP1B EIF1 MSN TCEAL7 PRKAG2 CLDND1 DDX39B CBL METTL16 KTN1 SELENOK FAM184B SUGP2 RALGAPA1 SPTAN1 HK1 ASAP1 SNRPD2 GOLGA4 ENO2 P4HA2 PAG1 ATP1A1 MGST3 TMEM163 SMARCAD1 PSMG1 TARBP1 ZXDC MAP2K5 TXN PPP1R9A LRCH3 DRAXIN FARP1 RDX SAT2 GOLGB1 ITM2C LIMCH1 HDGFL2 SRSF9 HSPD1 CLASP2 POU3F2 NMT2 KMT2A ABCD4 PHPT1 DYNC2I1 CST3 EPM2AIP1 EBPL BCL9 RMDN1 BOC ZNF146 NSD3 HOPX SF1 DPY19L1 MAGI3 RNF180 FXR1 GPX4 SBF2 NSF DDIT4 ADAM23 TIMP3 SRBD1 MYO6 KIF13A EXOC5 TXNL4A CRMP1 SUCO MLC1 PPP1R12A KIF1A PPP4R3B HSPA4 PLCH1 BDP1 SEC62 SCAMP1 FSTL5 PRPSAP1 CHCHD2 ILF3 PRPF6 ACTG1 CD46 EPHA5 UBB FBXL7 BACH1 MYO9B TMED5 COPRS EGFR THAP6 DCAF5 MGMT NREP AP3B1 MEF2A PPIB SMS ZNF708 TLN1 MARK3 PAF1 ZFAND3 LDHB TOB2 BAZ2B CASD1 PRMT1 CHST3 ARFGEF1 BRK1 TUBB2A SLC25A3 QSER1 ATP6V0B CDH4 RACK1 SNX27 CYTH1 AP3M1 COMT MBD5 PALS1 WDR48 PTPRZ1 YTHDC1 PCNP HSD17B4 TTC23 NCOR2 PDCD5 SPATS2 AP2S1 ARF5 CSPP1 TCEAL9 MPRIP USP24 MUS81 BCL2L13 RAN C1GALT1 ARHGAP35 DOK5 LPGAT1 KIAA0232 HSPA8 ATP6V0E2 C6orf120 CEP83 LSM6 CAST RAB31 CCT3 MRTFB SOX5 LYSMD3 KIAA1191 NPEPPS NUDT21 USP48 OPHN1 FBXL5 VPS35 CHD2 PSME1 CHST10 ZNF503 ACTB PSD3 CA12 NCOA6 BROX MIMS1 ACADVL OPTN DYNC1H1 B2M TBC1D1 GOLGA2 SAP18 MYO10 SEL1L3 MYH10 CNR1 LRP4 PHB2 MED10 DOCK7 AGPS SURF2 PGAP1 KRTCAP2 FAM114A1 IPO5 GOLGA7 LPIN2 HES4 PTMA MACF1 MBNL2 LSM4 ACTN1 TTL DOCK1 TRMT112 CAP2

Column: 41467_2023_39420_MOESM8_ESM.xlsx-DEG_CN23-preferredName
Caption: cell groups – RNA splicing and UPS (Fig. 3e, Supplementary Fig. S12, Supplementary Data **6**)  Supplementary Data 6
Genes (666): AP2S1 GSTP1 SRSF6 TM2D3 MACF1 ZNF638 POU3F2 AP1S1 H3-3B SAT2 TPT1 WSB1 KCTD13 ENSA ZMYND8 ZFHX4 TSPAN7 TUBB4B TPI1 GTF2H5 PTS SAFB DYNLL1 KPNA2 RBX1 ROBO1 TMEM14A GOLGA8A HSBP1 UROS ZNF431 ATOX1 TRAPPC2L JUND LBR CLSTN1 ANKS1B GNB1 AKAP9 ADNP ZNF714 TDG B4GALT2 CHCHD6 QDPR MAP4K4 PAK5 BEX2 INA PRKCB HNRNPH3 ZNF675 RABAC1 ATF7IP FADS1 SYT5 CDH18 SLC1A2 HDDC2 SSR4 SMARCA5 C1orf122 BCLAF1 CADM3 ADGRL2 PPDPF SNCB VGF DDX5 PBX1 WASF1 VAMP2 HSPD1 HMGCR PEA15 MOB1B NCAM2 HIP1R TXNIP MPPED2 SOX11 RAB6B PEBP1 LMO1 SCG3 SENP7 PPM1K ERI3 KRT10 THY1 ACP1 ZBED4 ATP6V1G2 ZMYND11 DNAJC2 CIAO2B ZNF506 ST7 GPC2 GADD45GIP1 PTPN5 ZNF708 DDX3X PRR7 DPP6 USP3 DHPS RBFOX1 PPP1R10 CXADR TCEAL2 MMD TCEA1 TAC1 CBX6 VEZT ARHGAP21 ELAVL4 STXBP1 TCEA2 SKIL GSTA4 LRRC4C SELENOW FTH1 ZNF791 LAMTOR5 NGFR ISCU CEP15 SNU13 PCSK1N KLHL24 ATXN10 POMP CCDC136 CHMP5 ABHD14A CHMP2B AJAP1 NPIPB2 PSMB1 ARL16 IGSF8 STUB1 TRAP1 ZNF462 TSPAN3 TRMT112 TTC9B ZNF292 EIF5 MPHOSPH10 COPRS BRINP1 BLOC1S1 HINT1 GTF3A PYURF NCOR1 LCOR GNPTAB DSTN MIF KIF1A NPDC1 ERP29 PSMB3 ZNF677 HRAS AGAP1 BEX4 FSTL5 THRA EPRS1 ATP9A NICOL1 RAB5C ZNF43 ZNF254 TMEM160 PNRC1 CPE RCAN1 JAK1 TMEM35A UGCG EPHA8 AUTS2 FUNDC2 ATP6V0B SAP18 ZNHIT1 ERH ZNF302 RTN4 PTPRA H1-2 SF1 PPIL4 CCDC85B YPEL3 TOMM22 RBM4 MEA1 CCT3 CHL1 TTC3 FDFT1 ELOB SNRPN PRPF40A CTDSPL2 EIF3F ATP6V0D1 DEF8 TMX4 ZNF667 CHGB BRD2 FXYD6 PRKAR2A SOCS4 IDI1 MCFD2 IDS NDFIP1 ZNF737 AURKAIP1 PTPRS ACTB SEC11C MORN2 EIF5A MAPK8IP1 TAGLN3 TTR FZD3 B4GALNT4 TAOK1 OCIAD1 DYNC1I1 ASXL3 GABBR2 CAPRIN1 TMOD2 GNAI1 TULP4 DYNLT2B NCAM1 H4C3 RACK1 EDF1 GAS6 CNRIP1 EIF3H ANKRD12 HP1BP3 FKBP2 SMIM26 CLK1 DDX6 ZNF195 EEF1B2 PMEPA1 UXT SNRPB CNTN1 SPTBN1 CALB2 AGAP3 PGAP4 ARL8A HSPE1 RFK SYT1 RPRM HSPA5 PSMA7 METTL26 TMEM132A KIF3A NRP2 PIK3R1 NTM ROMO1 SDHA SECISBP2 DDT NUDT1 H3-3A CAMK2N1 IVNS1ABP DNAJC8 KDM1A CCNI PIP4K2B SMARCAD1 FUBP1 CLTA GPR27 GABARAPL2 UBB PNMA2 YWHAG MDK ANKRD17 RHEB YTHDC1 PTMA NREP SPATS2 TCEAL7 C1D RTRAF HAX1 PAK2 FUS ZNF322 MORC3 OPTN CAMK2N2 SMS TUBA1B PTMS RAMAC POLR2I MAGED1 LINGO1 SNF8 MTF2 FEZ1 SRP9 LRFN4 SURF2 SNAP25 PRELID1 IMP3 SSU72 HMGB1 KHDRBS3 CALM1 TOP1 ARPP21 CCDC90B VEZF1 HSPA8 MTPN HNRNPU ESF1 REEP5 ARL5B ZFAND5 DRAP1 DNAJA1 JTB TAF15 ENHO SRP14 SACS CAMK2B MYL12B HNRNPA2B1 JPT1 TNPO1 ZNF91 KMT2A DCTN6 TPGS1 AMER2 LAGE3 DPYSL5 H2AZ1 ANK2 CALM3 LRRC47 PDCD6 DHX9 SRD5A1 SUMO2 POU3F3 EIF3E MAPK8IP2 CMAS TBCA NONO SKP1 CTTNBP2 SEC61B CCNT1 ZNF532 CFAP97 TUT4 MAP2K2 CRABP1 ASPH PTGES3 VSTM2A PKIA TUBB SIAH1 PFDN4 WBP11 UBTD2 RPRD1B PITHD1 DYNLRB1 ZNF253 CD24 SOD1 RANBP1 NUTF2 EPB41 MEAF6 DHX36 PPIB DNM3 BEX5 MYT1L CNN3 ATXN7L3B KDM5B NOP10 SYT4 FJX1 CASK CD81 GGH FHL1 ZNF439 SV2A LSM8 ANAPC5 TMED9 RAC3 CBX5 YWHAH FABP5 EPC1 SEC61G MIDN ABHD12 UBE2M TOX3 TCEAL5 TSPYL2 CHD9 STX12 C1QBP SLC1A6 CANX PGM2L1 IGF1R VPS29 BEX3 H1-4 CDK5R1 GET1 SNRPF FSIP2 PGLS ATP1A3 TMSB10 ZNF197 PDE4DIP PRDX5 ATP6V1F NOL7 UBE2D2 ARID4B SON C1QTNF4 DDRGK1 SCN3B SUMO1 KIFAP3 OAZ1 CEP126 DTD1 ADCY1 ODC1 GPM6A RAB2A HK1 RWDD1 FIBP ZKSCAN1 HNRNPK TMPO CPNE1 RHOBTB3 SRSF3 RBBP4 GRIA4 ARRDC4 BPTF ARL6IP1 SCG5 NRN1 HSPH1 IRX5 NSG1 AHSA1 ENC1 IGFBP2 SYP TNRC6B ITM2C EEF1E1 ANAPC11 TPM3 ARHGEF12 TCEAL3 ZNF92 COL6A1 MGST3 TUBB2A PCMT1 BASP1 UBL5 EMC7 TMEM258 CISD1 SHTN1 MTX2 EEF1A1 DCTN3 HNRNPF MAPK6 PHB1 GNAO1 BUD31 KHDRBS1 POLE4 SPCS1 DCX MAPT MDH1 NRXN2 TRIP11 SYT11 GRIN2B LMNB1 TXN NAP1L1 SRI MAP1B PNMA1 PDIA3 MAPK8 NASP SH3BGRL3 TRAPPC4 GSK3A PPP2R2C SUPT4H1 DPYSL3 KLC1 BEX1 ANK3 CHCHD2 TET2 NAPB RRAGB NAA20 BLCAP VTI1B SLITRK4 MEX3A RPAIN POP7 AGFG1 LRRC7 REX1BD ITPA THSD7A TCEAL4 DCK DNAJB6 CFL1 PARK7 ENO2 SEZ6L2 CADM1 TALDO1 MARCKSL1 ACVR2B EMC6 SCAND1 SH3GL3 ATP6AP2 PRKAR1B DUT PHPT1 PSMC5 MXD1 SNRPB2 PSMD8 TMEM14C NEDD8 BMERB1 SSBP2 CHD5 PIN1 NDN EIF3K DNPH1 HMGB2 BANF1 NNAT SYF2 PLEKHB2 RSRC2 SCN2A TBCB GTF2A2 ARPC3 GUK1 ZNF451 RO60 SORBS2 UBC CDKN1B CLTB COPS3 EIF1AX PSIP1 ZNF138 CDC42 SMAP1 CCAR1 FKBP4 TNRC6A ACTR10 CDKN2D PTN SH3BP5 PAXX PRMT2 RNF7 STOML2 CITED2 CCNG2 LAMP1 TMEM208 BIN1 ZFPM1 PFDN2 SULF2 LSM4 CASTOR2 LAMTOR4 STMN2 NSG2 RBM39 GABRB2 ATP1A1 FARP1 PRPF6 NARF BTF3 PTPN1 CRMP1 REV3L PLEKHA8 CDH10

Column: 41467_2023_39420_MOESM8_ESM.xlsx-DEG_IN45-preferredName
Caption: cell groups – RNA splicing and UPS (Fig. 3e, Supplementary Fig. S12, Supplementary Data **6**)  Supplementary Data 6
Genes (295): PPM1G UBA2 PODXL2 RTN4 ATP6V1G2 PTMA TBCB LINGO1 LSAMP SUMO2 HSBP1 COL6A1 FSIP2 SNRPN TMEM160 CHD5 TUFM GAPDH EIF3E FEZ1 TPGS1 MAZ LRRC7 TMA7 YWHAH PGRMC1 SRP14 PCSK1N ATOX1 VBP1 SRI SF1 SELENOW PRELID1 GSTP1 FAM171A2 ATP6V0D1 RBBP4 TMSB10 SRP9 CDC42 MEX3A SRPK2 TXN AP1S1 SCG3 VSTM2A TNPO1 NPDC1 OCIAD1 HNRNPDL SARAF H2AC15 AP2S1 TXNIP MCRIP2 CTDSPL2 ZNF428 FIS1 NOP53 DSTN PPM1K PYURF DCXR PLPPR3 DCX FXYD6 TCEAL2 SCN3B RAC3 KCNMA1 LEMD1 CLEC11A DRAP1 HINT1 BASP1 ATF4 MOAP1 GRIN2B MAPT CELF4 ATP6V1G1 NUDC CHGB CADPS NRXN2 CALM3 CLTB SLC25A3 H2AC8 PTPRA CRABP1 NSG1 TM2D3 BEX2 NDFIP1 HNRNPA2B1 PGAM1 BLOC1S1 SKP1 H2AC20 PTP4A2 OLFM1 HMGN3 MAPRE3 NTM NAP1L1 SPINT2 PLPPR2 ATP6V0E2 LY6H TRPC4AP BLCAP LIN7B ARRDC3 NSFL1C RNF7 EEF1A1 NSG2 TUBB2B ANK3 ITM2B MYL12B CNIH2 PTS YWHAB SCN2A MAGEH1 NR2F1 LAMTOR5 THRA GPX4 OAZ1 NLRP1 FABP7 RAB2A REX1BD TPT1 H4C5 H2AZ1 UROS UBE2V2 ANAPC11 TET2 GOLGA8B ASAH1 H1-4 CALM1 BEX1 PITHD1 GNAO1 CCT5 ELOB HNRNPA1 MAGEF1 KRT10 MGST3 JPT1 SNAP25 STMN2 FTH1 CHCHD2 ATP6V0B DYNLL1 TMEM14B DUT MYCBP2 IMP3 CRMP1 PLCB4 ZNF532 NAA20 PPDPF PFDN4 SOX11 PFKP KLHL24 TMEM259 BEX3 UBL5 TUBB4B CELF5 PKIA VIM CPE CDH8 TMX4 PTN NR2F2 PEBP1 SMIM26 GUK1 GDAP1L1 RACK1 SLC6A1 CDKN2D GNPTAB RIC3 NICOL1 DYNLT1 MAGI1 CRABP2 PSMD8 PNMA1 ZCCHC12 DTD1 ATXN10 HNRNPU TMEM59L BEX5 ANKRD12 CXADR YBX1 RCN2 NUCLEOLIN NAP1L4 TRAPPC2L CLTA PSMB3 PRKAR2B NNAT PCMT1 HSP90AB1 STMN1 CCDC85B TBCA ARPC3 SRSF3 COPRS PRDX5 SNRPB2 CMPK1 DEF8 LRPAP1 CPNE1 YPEL3 CAMK2B LRFN4 TPI1 MIF SUMO1 UBE2M GABARAPL2 DNAJA1 PARK7 DDX5 UCHL1 SCG2 CHMP2B BMERB1 RBX1 RTN1 ARL6IP5 TUBB2A MARCKS ARL8A SH3BP5 MYDGF SOD1 UBB PRR7 EVL EIF4A2 NEDD8 CISD1 PDCD6 DNER PHPT1 MORF4L2 ENHO ACTB BEX4 ATP6AP2 HNRNPF PCDH10 RHOBTB3 RAC1 RBM39 PRNP GABBR2 ATRN CAMK2N2 PLCG2 PAXX ARPC2 ABHD14A STUB1 SYT5 YWHAQ GAP43 DCTN3 ATP6V1F GADD45GIP1 PPP1R1A NCOR1

Column: 41467_2023_39420_MOESM8_ESM.xlsx-DEG_CN23IN45-preferredName
Caption: cell groups – RNA splicing and UPS (Fig. 3e, Supplementary Fig. S12, Supplementary Data **6**)  Supplementary Data 6
Genes (182): PPM1K MYL12B ABHD14A TXNIP CTDSPL2 UBE2M SRP9 GADD45GIP1 NPDC1 PRR7 VDAC2 PTS CDKN2D BEX3 CALM1 RTN4 DUT SNAP25 TMSB10 AP2S1 YPEL3 CHMP2B ARL8A CRABP1 STUB1 COPRS ELOB CAMK2B SRP14 BASP1 MIF SCG3 H1-4 PSMB3 SUMO2 BEX2 TUBB4B PRDX5 PHPT1 RAC3 CCDC85B FEZ1 TPT1 EEF1A1 FXYD6 RAB2A HINT1 GABBR2 SF1 SNRPN CHGB GSTP1 RNF7 VSTM2A NICOL1 BEX5 NNAT PRELID1 TCEAL2 CDC42 RHOBTB3 PITHD1 SOX11 GABARAPL2 CLTB DDX5 NSG1 THRA CXADR PCSK1N KLHL24 SRI GNAO1 SKP1 TUBB2A NAA20 TM2D3 IMP3 DCTN3 AP1S1 TXN LRFN4 FSIP2 ATXN10 NRXN2 DRAP1 PCMT1 OAZ1 ZNF532 MGST3 SNRPB2 NCOR1 COL6A1 MEX3A PARK7 SMIM26 SOD1 SH3BP5 TNPO1 YWHAH NEDD8 PTPRA GNPTAB MAPT UBL5 SUMO1 ARPC3 CRMP1 TRAPPC2L ANKRD12 SYT5 RACK1 TPGS1 BEX1 NTM H2AZ1 BLOC1S1 CALM3 PDCD6 HNRNPF DNAJA1 HSBP1 PFDN4 TMX4 PTMA DTD1 TMEM160 DYNLL1 ACTB SCN3B DSTN PKIA ATOX1 CPNE1 PSMD8 BMERB1 LAMTOR5 HNRNPU CHD5 NDFIP1 HNRNPA2B1 TBCB PAXX BLCAP UBB LINGO1 DEF8 OCIAD1 ANK3 TET2 EIF3E JPT1 CAMK2N2 SRSF3 LRRC7 CLTA SELENOW NAP1L1 PTN ENHO NSG2 BEX4 PEBP1 STMN2 SCN2A UROS RBX1 GRIN2B ANAPC11 TBCA GUK1 FTH1 RBBP4 TPI1 PNMA1 DCX RBM39 PPDPF PYURF CPE CHCHD2 REX1BD

Column: 41467_2023_39420_MOESM4_ESM.xlsx-filtered-names
Caption: in each cell type associated with each time point. Total DEG number increased from **2**  Supplementary Data 2
Genes (722): CAMK2D ADGRL2 DLX2 RTN4 CDK5RAP2 RAB1A DIXDC1 EPHA7 INA SF3A2 CACYBP PCM1 ARHGDIA STMN2 BICDL1 ACTB TFAP2A KCND3 GRB2 HSP90AB1 ATP6AP2 KCNC1 PLPP3 GNAI2 EIF4A3 GSTP1 SNX3 VAMP3 SNAPIN NRGN PCP4 TUBA1A WRN RRN3 MYT1L CHL1 CCT2 MPST C12orf57 NSF SOX1 IGF2BP1 BAG1 TTC3 COPA SOX2 ASCL1 SORT1 SYNE2 PCLO SDCCAG8 IER2 SLC8A1 ARHGEF7 CHN1 RAB8A MDH1 URI1 ABAT DST CELSR2 RAB13 ENC1 SOX11 PLP1 MYO10 ARHGAP33 SLC4A8 HES5 NEO1 FKBP4 MED1 PTPRF UBE2I EPHA4 USP33 FOS NPTN ATXN1 IREB2 BCL11B GPRIN3 ACADM MAPK8IP1 SKIL HNRNPU IRX2 CYTH2 SYT11 CCT3 DNER DCLK2 SHTN1 G3BP1 SUCLA2 MFSD2A AAK1 RGS17 NFIX NAV3 TOP2B ITSN1 SRRT DCTN1 GPM6A WASL PAK3 BPTF KIF5A CAMSAP2 PTF1A ENDOG LSM4 CDH11 DTNA CAMK2B ANK3 TAGLN3 THOC2 DCLK1 BRD1 PPFIA1 RAC1 DYNC1I1 NRP2 GOLGA4 SOX9 HNRNPA3 EPHB2 ISLR2 PDLIM7 LRRC4B TXNRD1 MIB1 KIF1B KIAA1549 DPYSL5 CRYAB IFRD1 NGDN PLK2 USP9X C9orf72 FABP7 GNB1 GABRB3 CDKL5 RANBP1 PBX3 NIPBL NAV1 RIMS1 GLRA3 EMX2 NAP1L1 KIF1A LSM1 CALD1 GNAZ PPIA NLRP1 IRX1 ADRA2A SDC3 NRN1 ADGRB3 MAPK10 RHEB ZSWIM8 CNN3 STIP1 TPRG1L TRIO GAD2 RBM8A NEXMIF KHSRP GRIA4 CNTNAP2 CDK5R1 MAPK6 CANX SLC2A3 SMARCE1 PSD ABL2 ATP1B2 PFN1 DHX36 ACTN4 PLXNB2 MAP9 TTLL7 VHL BCHE BOC MDM2 MYO5A JAG1 ATP2B1 POMGNT2 SYT4 LZTS3 GOT1 HNRNPK PPP1R9A SNW1 KIF5B MEGF8 PPP2CA ADGRL1 POU3F2 BLOC1S6 SNAP47 MAP2K2 FUBP1 KIF3C VEGFA TAOK1 PIK3R1 DBN1 ARK2C POU3F1 UBXN1 CKB RNF10 FEZ2 MDH2 TUBB2B NR4A2 NDN HES6 ADCY1 EPOR PCDH9 PRAG1 TET1 PRRT2 NEFL NPTXR HERC1 MEF2C FGFR3 PTBP2 NLGN2 TRIM9 APBA2 B4GAT1 KCNN3 STMN1 TPM3 ARL8A ENAH MOSMO VIM DCTN2 ATP2B4 DIP2B UNCX PTPRZ1 IFNGR1 SH2D3C GNG3 RPGRIP1L DRAXIN ABI2 DDR1 VEZT PDPK1 UBB MAP2 PIN1 MTPN CAPRIN1 B4GALT5 SETX PTPRD LRP1 SFPQ RAB10 FBXW11 LRIG2 PSMC2 APC DCX XRCC6 CSNK1E LINGO1 JAM3 SEZ6L2 ZEB2 UBC SEMA6A BTG2 GABRG2 BLOC1S1 ACSL4 TIMP2 LHX1 LMX1B NSG2 PQBP1 HDAC2 EML1 COBL ZBTB18 ROCK2 BCAN GPRIN1 VSTM2L SCARB2 DNMT1 KCNQ3 HMGB1 GRIA2 BTBD8 MAPK1 VCAM1 UFL1 CRIPT CCNG1 ACTG1 PLAA RNPEP NEDD4L SRGAP2C LRP6 HMGB2 NEGR1 SFRP2 EFNB3 TBCC FUS PLS3 GTF2I ATF5 DOK5 ROCK1 FZD3 ARPC5 YBX1 FOXB1 EFNB2 EPHB1 SYP SPOCK1 GPM6B CHD7 CDKL3 DYNC1I2 WNK1 NFIB EEF2 ADD1 ACTR1A EZH2 ITGB1 ST8SIA2 NEUROD6 PDE4B ANKS1B DDX6 SOD1 METRN KDM1A ACTR10 ATL1 BMPR2 LRRC4C NSG1 EPHA5 NTNG1 MAP3K13 SKI EIF5A SPTAN1 SYAP1 CASK MACO1 CSPG5 DICER1 PTCH1 SLC4A10 GNAQ PROX1 GNAO1 UBE2V2 CDC50A GPC2 CAMK2N1 TCF4 GDF11 MMP24 NOTCH2 KIFAP3 VGF RACK1 SLC31A1 RAB3IP KLF7 SALL3 MYCBP2 CFL1 UNK PRKAR2B MOB4 MAP4K4 SOX3 PPP3CB ID2 DISP3 CTNND1 ZNF536 PRMT1 LHX5 MAGI2 MAP4 FOXO6 HECW1 SLC3A2 ADNP2 MAP1A ARF1 GLI3 ROBO3 TLX3 TUBA1B MYH10 ATP1A3 CALM2 HOMER1 STRN3 PMM1 FOXG1 LRRC7 EVL ID4 SLITRK4 TMEM50A FXR1 PRNP ACO2 NR2F2 FGFR1 DPP6 FARP1 GOT2 IRS2 AKAP9 NTRK3 HNRNPA2B1 USP8 MARK1 XRCC5 SLA PSAP LMTK3 CDKN1C FAM107A SLIT1 PPP1CC SEZ6 HIPK2 RERE RDX GNAS RGS7BP IFT20 CHD5 SPTBN1 DLL1 SRI DPYSL2 ATXN2 GRIN2B AGRN PCMT1 BNIP2 ZFHX3 DOCK7 VAMP2 CALB1 CST3 CLSTN3 BCL11A PRDX2 CADM2 MYO6 CCDC66 HNRNPR CRCP ATXN10 SUMO1 NDRG4 SYT7 CRMP1 FKBP1A STAT1 CLTC AP3D1 NRCAM KIDINS220 RBFOX2 TCF12 RBPJ GIT2 SORBS2 GLRX5 SEMA6D MAGOHB ARF4 SYT13 KLHL24 TANC2 ZNF804A AUTS2 DBI CLSTN1 CETN2 CPE PTN BRSK1 NIN IFT52 UBA6 IQCB1 TENM2 PTK2 CASC3 BAIAP2 NYAP1 TNC QKI DLX1 RIPOR2 ARID1B PPP1R2 MAP1B PIAS2 CD200 COPS2 SPEN PHGDH SYT1 CAMK2G AFDN CAMSAP1 DLX5 SLC25A3 DYNC1H1 SLC38A1 CLCN3 WLS CCDC88A IGF1R CXCR4 LDHB RAC3 EZR NME1 CTNND2 BSG NEFM ALCAM NCAM1 TRIP11 SOX21 KIF3A XBP1 INSM1 NAP1L4 TUBB4A DOCK4 CALB2 TOX TUBB2A GDI1 RALA CACNG4 MTMR2 IRX5 SACS NR2F1 AP2A1 TUBB4B LCA5 PBX1 CDH2 DACT1 BTBD1 GDI2 PAK2 ONECUT2 SALL1 MACF1 CELF1 AGFG1 KDM2A ELAVL4 ABHD17B CAPRIN2 FAT3 NRXN1 SFRP1 RUFY3 IRX3 SMARCA4 ZDHHC17 SLC1A3 FZD8 JPH4 SLC32A1 PTGES3 GRIPAP1 KIF21B ADGRG1 PTPRA NFE2L2 EPHA3 PRDM8 SPART CIB1 CADM1 HSPA5 TMOD2 AKAP12 RBM3 PDHA1 SHANK2 VCAN SRCIN1 ICA1 NRXN3 PICALM TACC2 NDFIP1 NREP PGRMC1 STRAP LRP2 DAG1 DYNLL1 EPB41L3 FOXO3 STAU1 VTI1B TTYH1 CALR CCSAP TUFM ARHGAP35 ACSL3 ROBO1 RABL2B EEF1A2 ZMIZ1 SIRT2 STXBP1 NTM FCHSD2 PALLD SUZ12 CDC42 FSCN1 ADNP PDIA3 SLC17A6 ETV1 TRPM7 SLC1A2 PLXNA2 EEF1A1 GOPC GABBR2 ADGRL3 LMO4 IDH3A YKT6 RGMA ARF6 ZSWIM6 DCC PLXNC1 ACTL6B PRDX1 TCP1 DPYSL3 NEUROD2 PAX3 RAB2A NOTCH1 CKAP5 EPHB3 ARX MAP6 NTRK2 MAP1S SAMD4B SV2A CPEB4 DLG4 CACNA1A BASP1 MARK3 UNC13A NCS1 CNIH2 FAT4 ADGRV1 SOX4 WDPCP UCHL1 NECTIN1 LHX2 NDEL1 SSTR2 SLC38A2 CUX1 ANK2 LGR4 GAP43 STMN4
